Paper: PMC6689010 (part 2 of 3)
Gene lists read by software from the paper's tables and supplementary files (Rummagene). Names were converted to human gene symbols, whatever the organism studied; row order is not kept.

Column: 41467_2019_11551_MOESM6_ESM.xlsx-d-SMAD_targets_expressed_in_LV
Caption: of any SMAD (i.e., considering SMAD1/2/3/4; full list of SMADs targets in Supplementary Data **3d**)  Supplementary Data 3
Genes (383): TUBA1C, TBX3, MCM3, MAFG, SLC7A7, SLC25A45, H4C9, PPIA, H2BC11, TSPAN14, CKAP4, FGF17, ZMAT5, PORCN, BTN2A2, RNF166, NDUFAF1, XPNPEP2, MSH6, PCYT2, ZBED4, ZFHX2, ZFP36L1, IFITM1, PDGFC, TRIM28, BBS1, NUCKS1, ZMIZ2, KIT, NTN1, PIK3R5, PIGZ, THBS2, AEBP2, TMEM37, GPX4, FUBP3, SSR2, DCUN1D3, TBC1D25, SPC24, PTMA, TMEM154, GTF3C5, MACROH2A2, YARS1, CLCN6, UNC13D, EEF1B2, ZDHHC12, LCAT, DOCK7, DSE, PAK4, UBB, FKBP4, PROM1, DNMT1, CMKLR2, SPP1, SHE, CGNL1, SETD1B, PKD2, SRL, MRPL47, HSP90AB1, CHEK2, SHANK3, NONO, DLC1, ACTR2, EGR1, KLF13, ZBTB45, ANP32A, PLEKHG4, RMND5B, TSPYL1, SENP3, TCEA1, ASCC1, ADAMTS14, ARRDC2, TCF3, CDC42EP3, SLC2A3, CD2BP2, ARSA, EEF2, SYT9, MYL6B, KIF21A, PYCR1, LRRN2, RPS6KC1, PTCH2, CCDC124, KLF2, SLC25A5, ENC1, PSMB3, MBD3, CC2D1A, PAQR8, H3-3B, ALKBH4, BAX, CD38, LRRC34, ATP11B, KHDRBS1, ID3, HAS2, GADD45G, THTPA, EP400, MMP9, ICAM5, KLC4, ARHGEF18, CSRP1, PUS1, CHKB, APOE, LIFR, CHIC2, NECTIN2, SLC31A2, ADIPOQ, ICAM1, MTHFD1L, RRAGD, NOL3, CCDC102A, TSC1, MRPL39, MKRN1, IL17RB, KLF9, MREG, MS4A1, SLAIN2, IFNAR2, GJA1, RBM14, ADAM23, KIF5B, PAWR, FSCN1, PPP6C, PPP1R11, ACSL1, BCLAF1, OAZ3, DGKE, GTF2I, CDT1, RHOF, ADNP, NXPH3, BACH1, CENPL, MYCN, SLC39A14, RBPJ, SOCS3, FKBP10, MCL1, MAPK9, NR5A2, ANKRD35, UBE2Z, HPGD, PHF21A, RIF1, TMEM81, RUNX1T1, MTDH, ARPP19, GNAS, ZDHHC18, PITPNM3, ANKRD6, RAPGEF1, ATP9A, TOMM40, JAM2, H4C8, SLC20A1, SLC25A4, ZC3H11A, MRPL9, XRCC1, H3C1, RBSN, RAB14, SIRT7, STMN1, ATP1B1, F2RL1, HSF4, HS6ST1, ITFG2, DUOXA1, SCHIP1, GEMIN7, CD300E, ROCK2, GALK1, NUDT4, SLC71A1, ALG6, TRIM47, KIFC3, SULF2, RAB6B, JARID2, PAQR7, FBXO5, MB, DDIT4, COL14A1, DAPK3, MRPL51, MPDU1, CBFA2T2, EHF, SLC12A4, GLS2, PTCH1, OSBPL10, RIC8B, LRRC2, MTMR12, MNAT1, GPA33, HSP90AA1, TAF5, CCNT2, GLUD1, CDKN1B, ZFP57, ZGPAT, RPL7L1, SCN5A, REEP3, SLC41A3, GLI2, G3BP2, TMEM131, TCP11L2, PAXIP1, TBC1D13, RRN3, RPL41, BTBD9, EIF4EBP1, TUBA1A, MAP4K4, SYNCRIP, LYRM1, CASQ2, F2RL2, POLR1H, SMAD6, ARHGEF2, CLDN1, SOX2, POU5F1, PPM1F, HRH2, REL, EPS8, SPATA4, H1-2, UPP1, B3GNT7, FXYD6, MLLT6, CSAD, TRIM38, F2R, KLHDC3, RBBP5, GTF3C3, FBXL8, SMAD1, AP3S1, NFKBIA, RCOR2, TIGD2, SAT2, CHD1, DIDO1, SLC9A9, PSEN1, CEL, POLR1F, TLNRD1, TRIP12, ALDH1B1, PHC1, PML, ASPSCR1, SPEN, CRMP1, TEC, EIF4A1, ZFP37, MBTPS2, GAN, ACP6, PON2, EFNB3, SLC2A1, TWF2, GMEB2, SMAD7, TEAD1, WASF2, ZBTB37, NCOR1, IMMP2L, ITPKA, BCAS2, IL6ST, LRRC52, FNBP1, TUBB2A, ULK1, PIGB, FHOD1, APLN, RUVBL2, DOK4, PIAS3, CSNK1E, EIF4A2, IFITM2, HEXB, CRIPTO, APOC1, ENDOG, LBH, PPP2R2D, SLC25A16, MEA1, RCC1, LRP10, GSN, MEOX1, MICAL1, PEX6, H2BC12, B3GNT2, COBL, ESRRB, CHKA, ITGA9, H2AC15, TMEM108, GCSH, PLSCR1, LIME1, TOP3B, ARL15, UNK, TXNIP, PSMD12, ATG4C, LEP, MND1, COX8A, PSMB10, SCYL1, LEF1, AGTRAP, FBLIM1, TPD52, ZFP1, EFHD1

Column: 41467_2019_11551_MOESM6_ESM.xlsx-d-Unnamed_6
Caption: of any SMAD (i.e., considering SMAD1/2/3/4; full list of SMADs targets in Supplementary Data **3d**)  Supplementary Data 3
Genes (1391): BCR, NPM3, DNAJC3, PLA2G6, PCDHGA11, SMC2, ALKBH4, TUBA1A, KPNA1, METTL27, BTG1, JMJD1C, SCRN1, FEM1B, ARRDC1, BAIAP2L1, SARAF, EHF, ACTR5, SPIN1, TBX3, ATG16L1, RBMS3, VWCE, RHOBTB3, PCDHGA12, PPP2R2D, RPLP2, PTPRF, MTMR11, RABGAP1, PTMA, TPD52, RYK, TNC, ADGRG1, EZR, TUT1, DDAH1, PMVK, FCHSD2, PKP1, PCDHGC4, LAMA5, COL4A1, GTPBP3, WDR18, ANKRD10, TBK1, PBLD, RIN1, SMPD1, IKZF5, DUSP10, SMG1, FOSL1, CLK4, CDR2L, CLTRN, PKP2, REV3L, ABCB8, KLC4, GTF3C5, IRX4, APP, ITGB1, DNM1L, KCNN4, LIMA1, SMARCD3, SPRED2, DOCK5, ATP2C1, RRP15, ANKS6, MXRA7, ANGPTL4, TLCD3A, PSMB7, SLC7A8, EIF4E, MYH9, SLC39A13, TNFAIP8, ELP1, POLD4, NUP88, ETFA, MTMR1, RASA4, CATSPER2, RCC1L, PC, HNRNPA2B1, SKAP2, SLC25A28, UCHL5, SWAP70, NSUN3, SLC25A45, F3, HSPB8, BBC3, PARP4, CCL2, FAM53B, FASTK, KRT8, ASB10, KCNK15, GIMAP1, DGKD, TAX1BP1, AMOTL1, DLGAP1, DEDD, ABCC1, UBQLN1, GNB5, TBL1XR1, CASP9, JPT1, GNG12, ARHGAP6, PDLIM1, PPP2R5A, RIN3, STK10, STON2, GLRX3, BCL10, RTN4, KLF3, MAPK8, LRRC37B, BAZ1B, DKK3, CD36, LILRB4, OPN3, WSB1, HSPB1, SVIL, RANBP2, ZNF703, MAP3K4, SPTLC2, IL7R, GAS6, ATG9B, LRRC57, EIF1B, LSM10, TUBB2B, MAN1B1, ZNRF2, MPZL1, GNA15, HOMER1, DAPP1, FNBP1, CLDN1, TMEM176A, RNF11, PCDHGB6, RASAL2, AHR, POLE3, ZNF335, VPS35, STRN, FZR1, THBD, FKBP2, CD59, IFNGR1, OSGIN2, EPHA2, MATR3, ARNT2, CNOT1, PRRT2, ACOX1, ADPRHL1, OGFRL1, SESTD1, GDI2, CHD3, CIZ1, IFRD1, P2RY14, RARRES2, ALCAM, RABEP1, F11R, TCF4, SUSD6, CRACR2B, RHBDD1, ZNG1E, GABPB2, POMT2, OSBPL7, JUP, CLDN7, CDCA7L, POLR3E, DENND2B, AP1S2, MS4A7, RNF103, FBXO32, GLIPR1L1, COQ4, EED, COTL1, ST7, MDFI, IRX5, ACAA2, PICALM, RING1, NANP, EFNA1, SETD6, PRNP, SDK1, LOXL4, TRAF7, NEDD4, PTPRU, ZNF608, CTNND1, TGIF2, SLC20A1, PIP5K1A, PTGES, TMED10, TMED8, TSC22D2, GTF2E2, PLD1, SMYD2, RHOJ, CHCHD7, MIB1, ACYP1, RELT, YARS1, MARK3, AFDN, PTK2, AFG2B, MTUS1, TRAPPC3, PRKN, TUBB, CLCN3, SUSD1, HSPBAP1, GLI2, SPAG9, CGN, IER5, MAP1B, DUSP6, TGM2, ENAH, CRABP2, S100PBP, TRIM56, MED28, CSTF2T, PCDHGA1, MARCHF7, CCN1, KCNH2, RAP2A, RPS27L, RPL37, ANKRD28, AKR1C1, ARRB2, PLOD2, UBE2D1, NFKB1, CTPS2, MBNL2, JUNB, TES, CTSZ, ST3GAL5, CLCN6, EGLN1, NAV2, ZNFX1, MLLT10, TM4SF1, VPS37B, HEATR1, PNPLA2, CAVIN3, NDST1, EGR2, ZNF408, ST6GAL2, EID3, RASSF5, KLC1, TRUB2, AGTPBP1, CDKN1A, MBNL1, IL18, ZNF148, BICD1, SLC9D1, TSPAN15, YAP1, CAP1, RAB27B, NUMA1, PALS1, VSNL1, THBS1, MAPK6, CREB3, RABL2A, SYNPO, YWHAZ, MRE11, PHF19, GNA11, PAFAH1B1, SPON2, NOCT, BACH1, SQOR, DRAP1, CORO1C, HABP4, ECE2, PFKFB2, VTI1B, SMPD4, ELN, CDYL, HERPUD2, EDN1, SNCG, EPN2, SLC16A1, RHOC, LAMC2, FOXO3, PITPNM2, TOR3A, TLN1, WWC1, STARD13, HLA-E, HIBCH, APOBEC3C, TXNRD1, RCC1, G3BP1, EPB42, THRA, PLEKHH2, TRAK1, TGFB2, EXT1, IL1R2, BAIAP2, ETS1, CCDC50, ADRM1, PSMD14, OLFML2A, RIOK3, XRCC2, PPP1R15A, HELZ, KLRD1, SLC39A9, NADK, B3GNT5, PTHLH, NEK6, ATP6V1D, SPECC1, RTTN, ZNG1A, MVP, HES1, ANKMY1, ARID1B, DHRS3, PCDHGB3, TRAF3IP2, SLC35F2, SMAD7, SLC25A24, SNRPE, SSBP3, SMAD1, RAB4A, EXOC3L2, HSDL2, NFKBIA, WDR37, HIP1R, LGALS9, SPTBN1, UAP1, KLF6, PRR15, FSTL3, FADD, CTNNAL1, IL1RN, ABCA5, MAP3K9, LRP1, PHF21A, NSFL1C, DYRK1A, FAM20A, ADM, RASA2, HSPA5, DENND2C, MELTF, NBPF12, UPK1B, TRIM32, ALDH4A1, RBPJ, CSNK1G3, FYB1, KBTBD6, SULF2, RDH11, PDCD6, DST, KCNJ15, TJP2, MICALL1, ETS2, HSP90AA1, MITF, SLC25A12, ZNF775, RWDD1, IRF2BP2, PHF13, WDR89, PPP3CA, BRMS1L, CAPNS1, TMEM176B, EEF2KMT, TAF5L, RDX, VPS37C, NUSAP1, DUSP14, SH2D3A, POLR1D, GPD2, THOC6, RNF146, PAWR, DTNB, ENO3, MAP3K8, MYORG, SNX5, PTPN21, CXXC5, ARHGAP22, NEGR1, PTPRB, NUCKS1, ANXA2, ANKRD1, POLR2J, APOBEC3D, ASH2L, ARK2C, TGIF1, EIF4A2, CTDSPL2, ANXA4, NIBAN2, EHD1, TPM4, SCD, MET, ALG3, FKBP1A, THAP9, ZWILCH, ORMDL3, RO60, MCL1, EPS8L1, ADK, TSPAN18, SH3RF2, CRIM1, GNG5, HOXA3, CDC14B, ZDHHC5, WASF2, RMI1, CD109, NXT1, CDCA4, FANK1, SFXN4, LILRB1, BTBD7, GSS, ENC1, RBM25, MAL2, EIF4G2, ST3GAL4, S100P, SLC38A2, F2RL1, KRT19, EFNA5, OLR1, SNAP23, SLC7A6, NT5E, FGD2, EREG, CCPG1, DIP2C, HNRNPU, NBPF15, LTBP3, ZNF365, FST, NMD3, IGFBP3, TMOD3, LGALS3, SMN2, ANXA1, RAB38, BCL9L, LNPEP, TRIM25, CREB1, LTBP2, NUP42, SLC33A1, NBPF9, CCDC121, FCHO2, PRSS23, SUMO2, LIF, BCAT1, DSC2, BTG2, GTF2IRD1, NRL, MMRN2, ZMYND8, SCYL3, MRPL2, TSPAN5, GIMAP2, ANTXR2, S100A2, MEF2A, MBTD1, CFAP263, RUNX1, C1QBP, CTNNB1, KLF4, SNAI2, QTRT2, TIAM2, TOB1, SLC49A4, FOSL2, LAD1, TINAGL1, PRKCH, RDH13, MT2A, TPM3, ACAD9, PCDHGA5, CXCL6, HECTD1, SNX7, RFK, MBOAT1, WNT2B, AKR1C2, BIRC3, ZNF367, GIMAP4, MYO1G, NOS3, NUP62, ABHD11, ZW10, MKKS, DEAF1, RNF212, ARID4A, CAST, CALD1, E2F8, FURIN, MGST3, TAGLN2, AP4E1, NEDD4L, EPS8, FBXL18, TRIM55, COQ8B, GUK1, SPTLC3, PCDHGB7, ABL2, ID1, CHML, HDGF, UPP1, NIT2, FAM107B, HBEGF, ZC3H12A, CFLAR, ARID1A, ABCF1, XRRA1, OSBPL3, FHOD1, TNFRSF1A, MORF4L1, AQP3, YARS2, GSN, PPA1, DMTF1, NCOA7, GLRX2, SKIL, CREB5, ACOT2, PLS3, UBL3, TUBB2A, PHLDB1, DENR, TGFA, DENND4A, IVNS1ABP, SMAD6, BSPRY, GRAP, TTC23, DENND1B, ABCB6, ARL4A, CPNE2, PSPC1, EIF3J, NID2, ZNF143, BCL7B, OSTF1, MRPS18B, LDHC, AZIN1, HIC2, DCLRE1A, DNAJC16, ITSN2, LMO4, SERPINE1, MASTL, PEX13, ISY1, CMIP, CLU, HSP90AB1, PACSIN3, CDH13, STX10, LNX2, INSIG2, SLC37A2, AKAP13, PTP4A1, CNTNAP3, TLNRD1, SETBP1, CCDC191, SGPL1, ACTB, HSPE1, RSPRY1, SUCLA2, CAPS2, ARHGEF18, CIPC, POLR2J3, SMURF2, EMP1, SEMA3C, AGGF1, SEC14L2, ANXA11, CLIP2, CDK5, TCEA1, DIDO1, GIMAP6, BLCAP, POLR1G, MFN2, SYNE2, YWHAQ, EPB41L4A, PMAIP1, B3GALNT2, MBOAT2, ARSB, REEP5, REPIN1, PLP2, NTN1, CD44, CBX3, TUBB6, TTC7A, GTF2IRD2B, SYTL2, SIRPB2, SMAD3, MYC, FAM76B, TNK2, PPP2R5C, LGALS8, ITGB8, NME7, H2BC12, PARP8, VPS18, NLRP1, GADD45B, CYP26B1, MALT1, SFT2D2, CEP350, DACT1, MAFK, RPL3, AVEN, UACA, FUBP1, RAPGEF1, ADGRG6, TXN, PDAP1, MTHFR, BCAR3, USP20, PCBP1, H2AX, RIN2, BABAM2, GSTZ1, PURB, TSKU, FUNDC2, ALG2, ZBTB1, RANGAP1, GADD45A, NUDT18, DGCR6, RCC2, PCDHGA4, TFPI2, LAPTM5, ARHGAP21, ARTN, SERTAD4, GLS, TALDO1, CTSB, SMOX, COL7A1, SERPINB8, PTGFRN, ZFP36L1, TUFT1, EIF3A, GIMAP7, MDM2, PLCXD2, GSDME, OSBPL1A, SMURF1, CLSTN1, ARHGAP11A, UTRN, ID3, MMP9, HS3ST2, LIMCH1, RMND1, HOXC6, ITGA2, LIN54, MOAP1, RGS3, MYO10, GPRC5A, PHIP, VDAC2, THADA, PPM1J, RPL4, TBC1D15, PFN1, SLC35D1, ELK4, ADGRF4, CERK, TMTC3, GSPT1, TM2D2, DHX32, IL33R, CASP1, SLC36A2, DAB2IP, LRP11, DSTN, KMT5C, SH2D4A, ITGA3, PAK6, LAT2, FUBP3, ST6GALNAC4, NAIP, NDFIP1, RHCG, MAGI3, SLC4A11, PLEKHA8, WEE1, DLG4, GTF2I, DDX5, STOM, GIMAP8, FRMD6, SLC19A2, IL24, LIMK1, CUEDC1, RNH1, ARID5A, KPNA4, HCFC1R1, WNT9A, OGT, PCDHGA3, GIN1, SEPTIN9, CHD1, ASB5, HSPA4L, ACTN1, PCDHGA10, INTS7, TRIM6, NCLN, WDFY3, IKBKG, CLTC, ERRFI1, RNF144B, KLF10, CPOX, SUFU, POLG, TNFRSF10B, SIAH2, NUB1, TMEM87A, PUM1, VPS37D, RAD18, UFD1, PRRG4, DCLRE1B, PHLDA2, IDE, DCST2, ARFGAP3, MTHFS, TTL, TIPARP, RARB, TRDMT1, MCUB, ELK3, BMPR2, ARHGDIB, LRCH1, YME1L1, GOLIM4, SAV1, KBTBD2, TYRO3, SYK, TBC1D13, TSPAN4, PRDX6, BMP2K, ITPKC, TUBA1C, RFC2, ZNF592, MICALL2, FNTB, TOR1AIP1, CPSF6, PLEKHF1, ABHD2, CCDC88B, BLZF1, TYW1, FAS, LDHA, RNPEPL1, ARHGEF3, ZFP91, USP3, ATG16L2, IER3, AGPS, CDC6, PCDH1, ULBP3, PDE4D, SH3PXD2A, CEMIP2, ANXA3, CAPN3, TLE1, MARVELD1, PRKRIP1, PDE10A, ACTR1A, SIN3A, TAX1BP3, GLUD2, VCPIP1, COQ2, ERH, PCDHGB2, MAGI1, RABGAP1L, LIMK2, RHOD, CD151, DHRS12, DHFR2, CALM3, IDI1, ZNF341, PCDHGB4, NET1, CEMIP, CAMKK1, ZFAND5, SLC7A1, PXN, WDR81, MARF1, AP4B1, BRD2, SPTB, ECH1, LRRC8A, DNTTIP2, PLXNA2, DDA1, SH3RF1, EDIL3, DIRAS3, NUDCD3, NEBL, KLF7, ATG12, DENND3, SERTAD2, ATP6V1A, STK40, H2AJ, HEATR4, ACP3, CCDC88A, NDRG1, PCDHGC5, WDR86, NHS, SAMD1, TOP2B, CHST6, PML, RPAIN, GCLM, SMAD2, FLOT1, KIFC3, RCSD1, NSUN5, DSP, STAM2, GATA2, ARID2, EGFL8, EIF4H, AVPI1, ABR, CPA4, NOTCH2, PCDHGA2, MIPOL1, BLOC1S2, YY1, ERAP1, SOS2, CEP57, DNAJC9, GTF2H1, F8, SREBF1, IL6R, MYH11, IL4I1, CCDC14, SERINC2, ANKRD49, RGS12, GABARAPL1, GPC1, TBL2, COPS8, GBA1, DSG2, TMEM87B, H2AC8, PPP1R12B, ARID3B, NAB2, PDLIM2, RXRB, APOO, PHLDB2, RHEB, SHLD2, MNT, SAAL1, STYX, USPL1, ZBTB6, KCTD1, DDIT4, RBKS, PARP1, S100A10, TMEM80, PSMC2, UST, SGMS1, MYO5B, CKMT1B, BMS1, NPC1, OIP5, IRAG2, MPZL2, NPTN, RHOF, KIAA0513, MAX, PLAG1, MDC1, RAPH1, ATP6V1E1, LRATD2, SEC61B, PLB1, ITGBL1, RNF168, LYPD1, HMGN2, ANLN, FRMD8, CAND1, AKT1S1, FGF1, H2BC11, SAMSN1, MAPRE2, ALKBH5, SIGIRR, ATF3, CBX6, FAT4, TGFBI, CYP27C1, ACADSB, ZNF33A, HMCN2, SUPT16H, BTBD10, BMF, SAMD9, RDH16, LAMC1, KRT80, ZNF326, ABL1, CLIP1, MAML2, STK17A, H2AC18, MBD4, H3-3B, GPNMB, PPM1A, SLC3A2, TRAM1, COX8C, TBC1D2, ATXN1, FGD3, ADAMTS6, CRY1, ANKRD2, AMOTL2, KCTD3, LILRA1, PRKAG2, CAV1, ILF2, GALNT11, ZBTB26, SLC8A1, INPP5A, ARHGAP12, ITGAV, CBL, DSE, TBC1D17, VIM, SAT1, HERC4, FHL2, TTBK2, SLC4A2, PTPRK, EXTL2, IGF1R, REV1, PRKAB2, LEO1, SLC31A2, SRI, EXT2, DNAJB2, ACADVL, RNF152, WBP4, GIMAP5, TIMM10, KIAA0753, TBX19, PRDM10, ARRDC4, SLC30A7, NR4A3, CYP2E1, BCL2L11, RAB40C, RAP2B, EIF2S1, CASZ1, TNFRSF12A, TRIM26, PLEKHA1, SMG7, ABCF2, VCL, STX1A, KYNU, SNX16, DNAJC18, ASB2, FADS2, ZBP1, RABL2B, KIAA0040, ZNF462, GREB1, RNF169, PTS, COBLL1, ZDHHC3, LRRC28, ZBED5, XRCC3, GTF2A1, PAFAH1B2, KCNK1, H2AZ2, AFAP1L2, SOAT1, TRIM8, CIRBP, VPS36, MED19, CD55, SHTN1, STX6, ZBTB25, LRRC61, POGZ, PAN3, KMT5B, RCBTB1, LRIG3, COL12A1, VPS13C, SERF1A, ATP1B3, SPCS2, MC1R, EGFR, RAD9A, SPINK1, SPRED1, PNMA1, PRR3, DIS3L, NEK8, JARID2, RBBP5, TMUB1, SLC35E2B, ADAM9, CNN2, CCN2, IFT122, SLC1A3, NDE1, CAP2, PPP1R13L, PDE4DIP, MEX3B, FAP, ADRA1B, RPL24, SOX12, RHOU, YOD1, ADAM19, NFIL3, UBE2Q2, NFE2L1, SOCS6, SLC7A5, SBDS, IWS1, COL18A1, GOLM2, NR1D1, PIM1, NUP37, ATAD2, WWTR1, PGLS, LRFN4, P2RY2, BAZ2B, MRPL49, AHNAK, PERP, SERTAD3, ABLIM1, FAU, CNOT12, CHMP4B, GANC, BUD23, LPXN, EIF1, PTPRS, FOXC1, BUD31, TJP1, NDFIP2, PSEN1, METAP2, NFX1, CDV3, DPP8, FRK, NME1, CHD9, NQO2, ZNHIT2, CTBS, UBE2R2, GTF2H2, DCUN1D2, ZC3H7A, GATA3, AIFM1, CLCF1, ARHGEF10, PLEKHA4, TUT4, CDC42EP3, QSOX1, PPP1R3D, QKI, CYFIP2, TFAP2A, PCDHGA6, WDR31, SLC9A1, PRDX1, PLEK2, LAMB3, ZNF362, MCFD2, TLCD1, ELL2, KRT5, MAZ, RAD1, TMBIM1, VPS13B, IL4R, PLAU, AFG3L2, MYLK, TSC22D1, PISD, CCNB2, MAP2K3, STARD4, PRRT1, IRF6, NDUFB2, MESD, PIK3C2B, PCDHGA7, ACTR3B, NHLRC2, TNPO1, KRT7, UBC, PCK2, AP3S1

Column: 41467_2019_11551_MOESM6_ESM.xlsx-d-Unnamed_7
Caption: of any SMAD (i.e., considering SMAD1/2/3/4; full list of SMADs targets in Supplementary Data **3d**)  Supplementary Data 3
Genes (2064): MRPS11, WSCD1, IFT122, PML, SLC1A3, TCF4, LRRC57, TIAM2, RHOD, HS6ST1, CORO2B, SLC1A1, ZW10, PPIF, QSOX1, IWS1, ETFA, SOX12, JAKMIP3, KRT19, LTBP2, CMTM3, GRIA3, AFF3, ABL2, DUSP5, RPL3, CP, PRSS23, ARHGEF11, DNAJC9, CD83, TES, ARL4D, YOD1, TOR1AIP1, RABGAP1L, GPC4, CPA4, DSE, LAT2, RUNX1T1, EIF4H, TMUB1, TUBB6, TARBP1, DISP1, ZNF775, TRDMT1, MYH9, DENR, ACADVL, SCAMP1, NMD3, RAB20, MGST3, EGFL8, CYP27C1, MCL1, GYG1, TLE1, PLAG1, RAD18, CHAF1B, WNT9A, TBC1D17, HSPA5, KYNU, BHLHE40, NRL, NOTCH1, KBTBD2, FBXO21, LRRC8A, APOBEC3D, MPHOSPH6, TPM3, ZNF365, LRIG1, PDLIM1, ADPRHL1, ERICH1, EMP1, NRXN2, ATAD2, KLHL6, INPP5A, TMTC3, ZFP36L1, FKBP1A, PMAIP1, PCTP, BCL7B, GNG4, PFDN4, ABCF2, SMPD1, TRUB2, RCC1L, MKKS, ZBTB16, VLDLR, SERTAD3, WDR86, MXRA5, GNG12, BUD23, LAMC2, FEM1B, F8, SEC61B, TGM2, TMEM87A, SH3BP5, FAR1, UCHL5, LSM10, ACYP1, APOBEC3C, BICD1, BATF3, TRPM7, TJP2, IRF2BP1, UST, AHR, AVPI1, LIN54, WDR44, VIM, SLC19A2, PLEKHM3, MADD, RMND1, PPP1R12B, MED19, EDIL3, PMVK, EREG, PSPC1, PLEKHF1, MEGF9, DLGAP4, GNG2, SLC25A12, SDK1, ECH1, DACT1, CAV1, BICC1, MMP9, NHERF1, MAP3K8, NUSAP1, SNAI2, CCDC14, TGIF1, GAS7, BAIAP2L1, PDAP1, RNF11, STK17A, DGCR6, TMOD3, PPM1D, INTS7, COL7A1, FAM171A1, EGFL7, SEC22A, SHE, WDR37, NNAT, AIFM1, FLT1, ALPK2, GAB2, PALS1, DUSP14, TM4SF1, ZNF326, CCBE1, NBEAL2, SGMS1, C2CD3, PIP5K1A, LILRB4, FBXL18, SKIL, RASA4, ARSB, HMCN1, CMIP, TBC1D14, HS3ST1, RNF152, SPON2, ALDH1B1, CDKN2AIP, IL33R, CFAP263, ZNF143, SEMA5A, TMEM176B, ZNF362, DNAJC16, CDR2L, GLUL, MAGEF1, LMX1B, ADK, SLC8A1, IFRD1, PLEKHA4, KRT8, PCDHGB2, ABL1, CXCL6, MYLK, ANXA4, TRAF7, POLR2J, ENC1, MAP2K3, CBX3, AP1S2, GANC, RBMS3, BMI1, HERPUD2, EIF4G2, PFKFB2, DDX5, SYNE1, MBD4, DAB2IP, AMOT, ARK2C, BMAL2, OSBPL3, GALNT17, HOXA3, ACSS3, CCDC50, GSN, KIAA1671, NME7, SAT1, IL1RN, SMG1, GNB5, SPTLC2, GSDME, GFPT2, NAIP, SEC14L2, LRRFIP1, CAMTA1, MPZL1, LRRC2, USPL1, TSPAN4, ADRM1, DENND2B, STX17, MTUS1, SH3PXD2A, PTHLH, ACTN1, ANGPT2, ZBTB25, JPT1, GCNT1, OGDHL, SERTAD2, CCNG1, OSBPL1A, SEMA6D, PARP8, BCAS3, SLC30A7, TNFSF8, UTRN, NUB1, NEDD9, HIC1, KRT80, ACTR5, ZNHIT2, FGD4, E2F8, FBXW4, RALGPS1, ARHGAP6, SARAF, DIDO1, BIRC3, TPM4, SLC4A2, ANKRD2, CTPS2, PLEKHH2, SLC71A1, ZC3H12A, ZMYND8, MRPL15, KLF5, DDX47, ST8SIA4, PLN, YARS2, METTL27, KLF3, CTNNB1, ATP6V1A, PCSK2, ITGB1, SETBP1, SH3RF1, COQ4, GEMIN7, MAPK6, VPS13D, GNA11, GABARAPL1, H2AJ, ZNF516, PTPRM, GRAP, NFX1, RBBP5, CYRIA, TTC23, ST3GAL5, CRY1, MTMR11, PTP4A1, ILF2, IDO1, ZNF608, KCNN2, CYP4B1, RNF169, RHOU, PRRT2, TM6SF1, SNX7, MXI1, PCDHGB3, KIAA0753, FREM1, NOTCH2, SLC35E2B, B3GALT5, TMED8, TAX1BP3, TBC1D15, TMEM176A, PICALM, RNF168, ELK4, RNH1, ZDHHC5, LRIG3, SFXN4, POLR2J3, NR3C1, NOS3, CHD1, IGSF21, NEK8, BACE1, CLDN1, CASP9, LRRC37B, DEDD, FSTL3, SLC35F5, SPOCK3, PRIMA1, CATSPER2, GAS6, SCRN1, RCSD1, UBE2R2, TOB1, CLCF1, MMRN2, TAF5L, NQO2, MRPL49, NEDD4, WBP4, PRKAG2, GPC1, FANK1, ANTXR2, AGPS, DEAF1, ASPHD2, AKR1C1, PCID2, UBAC2, FZR1, RSPRY1, FNTB, CPNE2, OSBPL7, WDR75, FIBIN, MN1, AATF, KCTD3, DMTF1, ITGAV, DSC2, HSPA4L, TGFBI, SV2B, SUPT7L, DSG2, STK10, YME1L1, SRC, XKR6, COMMD2, RNF146, TNC, ADAMTS6, STOM, HS3ST2, USP24, NSUN3, TPK1, KLF6, SLC31A2, MYO16, CCDC121, IRF2BP2, SEPTIN9, MCFD2, KCNK1, CACNA2D4, NUAK2, SPRY2, TCEA1, HSP90AA1, KHDRBS3, FN1, ANKRD11, RAP2B, NLRP1, CISD1, CLEC16A, PCDHGB6, ZNG1A, DPYSL2, CHST11, PHLDB1, IGBP1, MRPS15, NDRG4, CORO1C, CAVIN3, MPZL2, CIRBP, PCK2, CLDN7, FUBP3, STAT4, PYCR2, SGPL1, COL18A1, PDCD6, MAGI1, GUK1, JADE1, IL4I1, EXOC6, OLFML2A, SACK1F, RWDD1, ITPKC, ISY1, TFPI2, NHS, THAP9, TFAP2A, SLC2A9, MDH1, CAND1, ARHGAP22, STX8, SSBP3, INO80D, PCDHGA3, FBXO34, PCDHGA1, ABCA5, TMPRSS5, ZNRF2, CDKN1A, GABPB2, IRF6, ANP32A, HSPE1, EYA2, ARID2, PGLS, ST6GALNAC4, F11R, FOXO3, CXXC5, TINAGL1, PRELID2, DDX28, SERTAD4, REV1, RBPJ, SHLD2, CNTLN, MARCHF11, DENND1B, SOX17, POSTN, GPD2, BRD2, RDX, EIF1B, GLT1D1, EPN2, STYX, SHTN1, LILRA1, CAST, NTF3, DIS3L, ZNF148, COL4A1, PHIP, MYO5B, ST3GAL4, TXNRD1, HRK, NPC1, KRT7, SNX16, DAB1, TMEM86A, ITGB6, FHOD1, HIP1R, CHAF1A, JARID2, EIF4E, PPP2R2D, USP2, SRL, FAM234B, EXTL2, SLC7A6, GATA6, RCBTB1, MELTF, TNFRSF12A, ABCB8, EIF4A2, GSC, THBS1, PTK2, EIF4EBP1, CHD3, PRDM10, TRIM56, ATPAF2, RAB38, MTHFR, RAB37, GTF2IRD1, PHLDB2, CAP1, TDRD3, SQOR, SYNPO2L, ZBED5, ARHGAP18, GSTZ1, SLC35A3, GIN1, SLC16A1, ARHGEF18, NDUFB2, TACC1, NAV2, GATA3, GRIP1, RARRES2, PTPRO, CAMKK1, LLGL1, PAK6, PTPRU, MS4A7, NR1D1, TSC22D1, TCF7L2, LPXN, RTTN, RAP2A, BABAM2, ERP29, GTF2E2, PFN1, AFF1, CIPC, GSPT1, EXT1, COTL1, IL20RA, SNRPF, CBX6, OIP5, NSUN2, CEMIP2, ZNF592, SRI, LDHC, SKAP2, NFIL3, ADM, ANKRD49, PNMA1, POLR3E, FBXL17, CHST6, RHOJ, CHI3L1, EPHA4, SPAG9, TUBB2B, RABL2A, ATF3, NFASC, PTMA, TIPRL, TALDO1, RUNX1, CMKLR1, HSPB8, GTF2A1, DCST2, BCR, MLYCD, WSB2, NCLN, AQP3, COX8C, SMAD3, PRR3, SLC35A4, GTF2IRD2B, DIRAS3, MRPL2, OLR1, HAND1, ST6GAL2, SMURF2, PMS1, LAMA3, CUEDC1, BTBD10, NDST1, SLC37A2, TPM1, HERC4, LGALS3, GABRB3, UBQLN1, AGPAT3, RAB5B, RO60, ZNF202, HEMK2, KBTBD6, SYT2, DNAJC3, FRK, PUM1, NUMB, COQ8B, TANC1, H2AC18, RBKS, MBNL2, COL21A1, PC, RHEB, RIN2, ARHGAP11A, FAM76B, ELOVL2, HELZ, FASTK, PRDX1, EIF1, CNTNAP3, RFC5, MASTL, CTF1, EID3, SDCCAG8, CEP350, DIP2C, HNRNPU, IKBKG, SERINC3, TJP1, UFD1, SLC44A5, EHF, PTGFRN, SLC4A1AP, FILIP1L, STK35, VSNL1, FAM174B, TTC7A, BMS1, SERPINB8, DNAJC15, GTF2H2, B3GALNT2, VPS13C, RIN1, PCDHGA10, H2AC8, LNX2, TRIM2, KCNJ15, TLCD3A, VPS13B, EGFR, NUCKS1, ANK2, CCN1, AKT2, KCNH2, ARHGEF4, MAN1B1, CCDC191, RABL2B, LAMA5, PRDM1, TSPAN15, ZBTB26, ELK3, GREB1, TRIM32, DHX32, CDK5, TMEM116, TMED10, KCNIP2, SMURF1, CD44, GCNT2, UPP1, PRNP, BCL9L, UACA, KLHL4, SMTNL1, NSUN5, FH, AZIN1, LOXL4, NME1, TDRD10, EHHADH, SIGIRR, MAP2K6, FAM20A, PARP1, BLZF1, MATN2, SMARCD3, XRCC3, ARMC7, CCM2, FNBP1, LAD1, TNIP1, TNFSF4, NEK6, ARNT2, PDE8A, TRAM1, CAPS2, MED28, GLS, SVIL, ZNF408, PAFAH1B2, WEE1, LRRC28, CEP55, TP53TG5, WDR88, ZC3H12C, LARP1, SLC38A2, EPS8, ENTPD4, REV3L, MAP4, ROR1, GCLM, PRKCH, ANXA1, MAF, PPM1A, RLF, ID1, MANBAL, TBL1XR1, CTNND1, PCDHGA6, ABCC1, CLTC, RAB4A, FGF17, CAP2, SYNE2, FGD3, SACM1L, FAM124A, ANXA2, NIT2, RASGEF1B, USP3, OSTF1, ST3GAL2, XPA, STX10, FOXC1, TRIM25, ARRDC1, MAPK8, CLCN3, PPM1H, MEF2A, BACH1, PIGM, FLOT1, PSMD6, NFKB1, VPS35, NANP, LRRC61, KIFC3, ZHX2, ROR2, SERF1A, SLC33A1, RAD1, LEFTY2, RAI1, STT3B, MATR3, ATP6V1D, ATG16L2, PDE4DIP, BMP2, MAGI3, ADAM10, COPS9, PRDX6, FZD4, SDSL, PLB1, CHMP4B, AHNAK, DSP, YWHAQ, VCL, FADS1, CAPNS1, ABR, CDH13, DNMBP, PABPC1, PSMB7, SLC35D1, SLC36A2, VPS37C, KCNK15, RHOC, PNO1, SUPT16H, NAB2, NFKBIA, WSCD2, MAZ, ARID1A, TMEM163, RPIA, LTBP3, ADGRG1, CTSB, SPIN1, GATA2, ALG3, ALDH18A1, PTPRE, ZSWIM5, ZNF385B, CEP152, SMPD4, RNF144B, FAT4, SETD6, ECE2, AFDN, FAP, SLC39A9, BSPRY, CNOT1, SEMA3C, MRPS25, LRCH1, WWTR1, ANKRD1, ATXN7L1, SPPL3, DACT2, PSMD14, CCPG1, LDHA, NADK, BDH1, TTL, ZNF830, PTPN13, RGMB, RASL11B, DARS2, ELMO1, LRP1, ARHGEF10, FBXL3, JAZF1, ADAM19, ANGPTL2, PMEPA1, RDH16, FAM53B, MRC2, GPRC5A, S100A2, TBC1D13, ALCAM, KIF26B, SIPA1L2, CBL, DENND2C, EZR, TLCD1, DNTTIP2, FRMD6, KPNA4, PLPP7, CRACR2B, RFK, TP53I11, VPS18, HIC2, NCOA7, TUBB, TOMM20, CLSTN1, P2RY14, GIMAP1, TAF1, UBC, PDZRN3, ASH2L, SLC9D1, EPB41L4A, ACAD9, STARD4, IL4R, THRA, ALG14, DCLRE1B, MAL2, THEM4, ZFAND5, LRRC37A, LEPROTL1, RPS27L, EGR2, LIMK1, MANEA, JUNB, CDV3, SMC2, MALT1, HDDC2, KMT5B, GIMAP5, IDE, HSDL2, RIOK3, CD55, EIF2S1, TPD52, GLRX3, FBN2, EEA1, KCNB1, ARG1, DLC1, HDAC9, STAM2, SLC3A2, SAMD1, PLP2, ULBP3, AGGF1, C1D, PHF21A, MYORG, SNX18, TOGARAM2, GDI2, BMPR2, IL17RA, RPL24, CCDC24, ODC1, ETS2, H3-3B, DCUN1D2, MFAP3, FAM167A, GLI2, YY1, NUDT18, EXT2, ADRA2C, LYPD1, SERINC2, BTG1, MAP7, GTF2I, PTPRS, RNF103, IER3, TMEM80, CGN, SLC4A11, ULK4, BAZ2B, NDE1, DDAH1, ARID4A, ATP8A1, SULF2, LIMCH1, FAU, ATL2, SAAL1, EDN1, RRBP1, UBL3, RABEP1, HNRNPM, MARVELD1, PTS, BLCAP, VPS37B, LAMC3, PHF19, PDE10A, RCC1, PREX1, ADRA1B, MBOAT2, LRFN4, CLIP4, AP3S1, ACTB, GOLIM4, EPS8L1, CCND3, ITGA5, NENF, EHD1, MTMR1, EPB42, XYLT2, COL12A1, TRIM26, MCCC1, PACSIN1, DOCK5, DLG4, TGIF2, RHBDD1, MAPK10, VCPIP1, NIBAN2, CGNL1, ENAH, CSNK1E, PCDHGA11, PPP1R16B, HNRNPA2B1, IKZF5, FAM131C, PTPRR, MARK3, TRIM55, DCLRE1A, NR4A3, GIMAP7, COQ2, KPNA1, ASB5, TXN2, LEO1, POLG2, ORMDL3, ZNF670, IGFBP3, LGALS9, EPSTI1, TMED3, ATG16L1, GOLGA7B, CDKN3, HYDIN, EHD3, MC1R, SUFU, GPA33, PLEK2, CREB1, CCDC88A, PLXNA4, REPS2, OPN3, RGS12, RASSF5, DSCAML1, GRIK3, FKBP2, KLF4, TNIK, EGFLAM, TMBIM1, NPTN, TNK2, THOC6, GTPBP3, TOX2, YAP1, CACHD1, SMAD6, RXRB, PLA2G6, SH2D3A, BEND3, CAPN14, S100A10, SCYL3, PPP1R15A, TLN1, EMILIN2, RDH13, SLC25A45, ETV6, FOXI2, SETD2, CLIP2, B3GNT5, ACOX1, DEXI, RASA2, DDIT4L, ATXN1, DYRK1A, SLC25A28, APP, RHOBTB3, PPP2R5C, DHRS12, PTPRF, UPF3A, ACTR3B, CRABP2, H2BC12, DDA1, XRRA1, PCDHGC4, PHC2, TUT1, IL18R1, F3, TMEM40, PODXL, LIFR, DHFR2, ERAP1, ABCB6, CD59, EIF3J, ADAR, BMF, IL6R, ZWILCH, TIMM10, TNFAIP8, POLG, SLC25A19, H2BC11, TRAPPC9, CCL2, PRR15, APOLD1, RAPH1, ZNG1E, ZBP1, GSDMC, PCDHGA4, CTDSPL2, UPK1B, PKP2, FCHSD2, PPFIA4, MBD5, IL1R2, GALNT10, MRPS23, NXT1, SHB, IVNS1ABP, PTGES, LNX1, RXRG, MFN2, IRAG2, DNM1L, CRIM1, THADA, FCHO2, KL, AMOTL1, PCDHGB4, SYNJ1, MSH6, YARS1, ZNF462, PBLD, MORF4L1, CIZ1, ANXA11, RNF213, BLOC1S2, PLAUR, TTYH3, AFAP1, PCDHGA2, MBOAT1, PCDHGB7, DENND4A, IRX5, ENSA, TRIM6, PXN, FAM184A, MICAL2, KRT5, CAMK2G, SMN2, ATG12, NUP88, CREB3, CEMIP, SNX5, HS3ST3B1, STRN3, CASQ1, S1PR3, STX6, WDR1, DLGAP1, TBXAS1, MANBA, MRE11, G3BP1, PTPRK, RHOF, CKMT1B, METAP2, CCDC34, TSPAN18, VANGL1, HOMER1, MAML2, DSTN, SPESP1, RNF212, ZNF184, FHOD3, HSP90AB1, LHFPL2, MORF4L2, TSC22D2, IGF1R, IRX4, NUP62, PLAU, MRPL46, ZBTB1, TUT4, DENND3, COPS8, SLC20A2, ASTN2, TBC1D5, KLRD1, MRPS18B, SUSD6, NUMA1, AP4E1, CEP162, PARP4, PALLD, SLC25A13, ETS1, MARCHF5, NBPF12, NBAS, EIF3A, WSB1, SMG7, RYK, NT5E, MBTD1, MOAP1, PRDX5, MDC1, ABHD4, PLCB1, SYK, AGTR1, COL22A1, SH3RF2, ABLIM1, IDI1, NUDCD3, ANGPT1, LNPEP, TUBA1A, NARS2, SLC25A24, CHODL, DUSP10, PDCD4, HNRNPH3, HSPB1, CADM1, SREBF1, PPP1R15B, ZNF532, SEL1L, BTAF1, ACAA2, SLC9A1, TTBK2, RING1, APC, IER5, HSD17B4, EFHD2, PEX13, BPNT2, PHACTR2, CXCR4, SOCS6, MEIS1, GALNT11, BBC3, GPX3, PDLIM2, ATP2C1, FRMD8, PCDHGA5, ZDHHC3, PLEKHA8, TMEM108, CRIPTO, ENPEP, OGT, NTN1, DPH1, FGF13, S100PBP, SLC20A1, SCD, CPOX, DNAAF10, SPTBN1, BTRC, YWHAZ, PRLR, RRP15, MITF, CDCA4, TYW1, KCNMA1, SPTLC3, SESTD1, FST, FRY, LIMA1, PISD, POLL, LIMK2, GATA4, FUBP1, CDC27, PXT1, BRMS1L, FOSL2, MVP, BICRA, HTT, PURB, ERRFI1, STARD13, MICALL1, DST, ELAPOR2, ATPAF1, ATG9B, GIMAP2, LMCD1, TBC1D22B, CHML, ZNF18, BTG2, MEX3B, BUD31, OGFRL1, NFYB, HMGN2, ID3, HLA-E, PRKRIP1, HOXC6, CCT6B, WDR81, ELN, GPM6B, CDCA7L, RPS6KC1, TAGLN2, USP20, PAPOLA, VASH1, AP4B1, WASF2, LCA5L, SLC7A8, PCBP1, LILRB1, AXIN2, GIMAP8, RNF19A, PAFAH1B1, STAP2, NUP42, ZNF341, CLIC4, COL5A2, ITSN2, FOSL1, ARTN, EED, LAMC1, ANKS1B, ACTR1A, SH2D4A, TBL2, NOCT, PCDHGC5, EFNA5, MAP3K4, TLNRD1, TGFBR2, ASB2, CLIP1, ERH, PLEKHA7, FBXO32, CTBS, MRPS6, CCNB2, ANXA3, SFT2D2, SLAMF1, COG1, SUMO2, PLOD2, IP6K1, ABHD2, MAP3K9, PERP, AFAP1L2, CLU, PAWR, CCDC97, GADD45A, TNPO1, FUNDC2, SPINK1, ANLN, TBX3, ITGBL1, TUBB2A, MCUB, PHF13, IFNGR1, ADAMTS8, ARID5A, RASSF3, GPC6, PPP3CA, CSTF2T, ST7, RTN4RL1, PAX6, PRRG4, RAB17, NALF2, EPC2, TSHZ3, MAX, CDYL, SLC25A44, CTSZ, MAT2B, TGFA, CALM3, MIB1, POU2F1, H2AZ2, CLTRN, INPP4A, PTPRB, ANKS6, POGZ, PCDH1, PDE4D, SYNM, SNCG, RAB40C, SPRED1, CD36, ALOX5AP, ZMIZ1, RAB27B, TNFRSF8, LGR6, EXOC3L2, SMAD7, GADD45B, HECTD1, SLC46A3, FNBP4, ANGPTL4, MRM1, APOO, S100P, ZNF335, TNFRSF1A, NTM, ENO3, RASAL2, SBDS, ATP1B3, JMJD1C, MYO1G, CNDP2, FGD2, MARCHF7, ASB10, ZNF33A, DUSP6, DPP8, NDFIP1, ARHGEF3, PCDHGA7, FBN1, BMP2K, DDX51, POLE3, RGS3, HEXB, DUSP29, DHX8, DOK5, KLF7, SP2, NBPF9, JUP, VPS37D, TXN, CASZ1, LMO4, DHRS3, ALKBH5, SLC35F2, CLCN6, PLAGL1, CAMKK2, TSEN2, WNK1, IL18, ITGA2, ADAMTSL1, PACSIN3, SYTL2, PRICKLE2, NEBL, GOT1, TESC, TMEM135, NPM3, CCNL1, VWCE, TRAPPC3, PSMC2, FAM114A2, DNAJB2, PHLDA2, C1QBP, ANKRD28, STON2, TRIM8, ADAM9, GYPE, THBD, NET1, CLK4, ARHGAP24, LZTS1, CDC42EP3, MRPS18A, WDR31, VCAM1, SMAD1, GSS, MNT, AMOTL2, CDC6, MDFI, MAP3K13, HMGA2, TBX19, ACSS1, GLRX2, XRCC2, CALD1, HIBCH, HS3ST3A1, TBC1D2, COL23A1, ETFB, PLXNA2, ZNFX1, WWC1, LIF, BAIAP2, CRACD, INSIG2, MYC, ST8SIA1, AVEN, KCTD1, LRATD2, RBM25, MAP3K7, DKK3, PARVA, NEGR1, TLR4, NAV3, SEMA7A, ZBTB6, TUFT1, ARHGDIB, SERPINE1, GRAP2, TRAF3IP2, ZNF630, SLC49A4, CYP26B1, SPECC1, TDRD7, ATP6V1E1, KIAA0040, POMT2, SMYD2, NID2, GTF2H1, EEF2KMT, PLEKHA1, TM2D2, SPTB, SPRY4, PLCXD2, DTNB, TAF8, RDH11, LRP11, ALDH4A1, KIAA0513, AKAP13, RPL4, HES1, MTHFS, GPNMB, BCL10, POLR1D, ELL2, PIK3CG, ACADSB, MAPRE2, PITPNM2, HEATR1, PHETA1, SAV1, CFLAR, PLD1, WDR89, TGFB2, TNFRSF10B, VTI1B, GTF3C5, PRRT1, LRBA, CERK, TSPAN8, PKP1, TMEM132B, TAX1BP1, ZNRF3, PAN3, ANKMY1, EPHA2, BAZ1B, PCDHGA12, FAM107B, PAPSS1, RAD9A, TOMM7, BCAT1, ARHGAP26, TUBA1C, TYRO3, FLNB, BCL2L11, NUAK1, NBPF15, TSKU, JADE2, SOS2, ANKRD10, DGKD, ITGA3, BTBD7, COBLL1, PUM3, RTN4, STK38L, ACOT2, GLIPR1L1, CD151, SLC7A1, NOC4L, DSC1, NFATC2, ACP3, CNOT12, MET, MICALL2, GALNT7, AKT1S1, WARS1, DRAP1, GNG5, LGALS8, TOP2B, ABCD4, KCNN4, RELT, ACTA2, ARRDC4, LRP8, TREH, RPAIN, ZNF703, BCL2L1, ANKRD6, ARHGAP12, MYO10, ITGA6, MYO1B, FGF1, TRAK1, MBNL1, CEP57, DAPP1, ZFP91, DNAJC18, STRN, SLC39A13, WNT2B, WDR18, SWAP70, SFRP1, FOXP2, POLR1G, SHQ1, E2F3, GNA15, NFE2L1, GIMAP6, NEDD4L, ARID1B, YPEL2, NRIP1, RREB1, LRRC8D, SLC13A3, SAMD9, BMP7, GBA1, SCD5, TMEM39A, FZD1, INO80C, SIN3A, ITGA9, SPRED2, GLIPR2, NSFL1C, MYOF, CPE, TBK1, H2AX, ABCF1, ZC3H7A, CD300E, PLS3, RNPEPL1, MXRA7, PPA1, RHCG, DOCK8, TMTC1, ADGRF4, WDFY3, SPATA9, DDX6, BAHD1, TMEM87B, RABGAP1, TLR5, PDHA1, MYH11, ADAM28, B4GALT4, AFG2B, ADGRG6, CPEB3, ELP1, ANKDD1A, BAK1, GLUD2, HMCN2, ARRB2, NDFIP2, SMAD2, MAFK, CASP1, IL24, PIK3C2B, TSPAN5, MYOCD, RFC2, RANBP2, RPLP2, HABP4, AKR1C2, BTBD3, BCAR3, CD5, MUC20, HEATR6, P2RY2, CD109, REPIN1, TOR3A, CSNK1G3, ZNF367, SLC30A1, PNPLA2, SIAH2, LAPTM5, STX1A, FADD, PPP1R3D, PRKN, FHL2, ARFGAP3, POLD4, POU5F1, CDH23, PPM1J, TIPARP, DDIT4, CNN2, HEATR4, UBE2D1, SLC7A5, STK40, AFG3L2, PRKAB2, FADS2, MT2A, SNX11, TRPV3, ITGB8, EFNA1, PSEN1, SDK2, PPP2R5A, LAMB3, NDRG1, MCC, ARID3B, CTNNAL1, RAPGEF1, SNAP23, GNA13, ABRA, AGTPBP1, KLF10, CYFIP2, QTRT2, SAMSN1, UBE2Q2, KLC4, RMI1, MAP1B, RCC2, KLC1, DCLK1, FYB1, UAP1, CHD9, FMN1, OSGIN2, SUCLA2, ABHD11, GOLM2, PACSIN2, SOAT1, HBEGF, PTPN21, IL7R, ARL11, POLR1A, ARL4A, MIPOL1, MDM2, FGGY, CHCHD7, NHLRC2, PATJ, RIN3, RPL37, SMOX, MESD, MLLT10, CPSF6, ALG2, PGAP1, PDZD2, GRSF1, FAS, ATP6V1B2, TRIB1, PDE4B, ANKRD44, RANGAP1, SUSD1, FURIN, SIPA1L1, F2RL1, NXN, DAAM1, STING1, FAM161A, CPEB4, CCN2, REEP5, KCTD6, SNX9, ARAP2, SPINT2, UHMK1, VDAC2, SYNPO, EGLN1, SPCS2, SLC35B3, LMO1, VPS36, CAPN3, MARF1, GIMAP4, CTSC, COMMD7, CYP2E1, HCFC1R1, SNRPE, USP53, FMOD, IPMK, ALKBH4, FLRT2, SIRPB2, AP4S1, QKI, ARHGAP21, EPHB3, TCF7L1, AGFG2, CBX1, NUP37, UBIAD1, HSPBAP1, CDC14B, RARB, CCDC88B, PIM1, KMT5C, HDGF, PPP1R13L
